Paper: PMC11181557
Gene lists read by software from the paper's tables and supplementary files (Rummagene). Names were converted to human gene symbols, whatever the organism studied; row order is not kept.

Column: 13058_2024_Article_1839.nxml-Table_5-Gene_symbol
Genes (28): GJA5, PDE4DIP, CENPA, KRT15, ATP5PF, PTGIS, BAG1, CHAC1, IGFBP5, FOXO4, ATP5F1B, TXNL4A, CBX1, HUS1, GNL3, DRAM2, ZNFX1, CCL5, ATP5MF, CSF1, SOX10, VDAC2, EGFR, POLR2E, CASQ1, SLC25A4, POP4, PHLDB1
